Gene lists read by software from the paper's tables and supplementary files (Rummagene). Names were converted to human gene symbols, whatever the organism studied; row order is not kept.

Genes (106): ABCA9, ABCC9, ADA2, ADAM33, ADAMTS15, ADGRD1, ARHGAP20, ART4, ATF5, BAMBI, C1QTNF1, C3, C3orf70, CACNA1H, CACNB4, CAVIN2, CDH10, CNTN5, COL3A1, COL6A6, CRABP2, CXCL5, CXCL6, DOCK11, DSC3, EBF2, EMILIN2, FAM162B, FBLN2, FLRT2, FMOD, FOXF1, FRAS1, GABRA5, GALNT12, GCH1, GCNT4, GPC3, GPC6, GRIN2D, GRK5, GSC, HAND2, HTR2B, IFI27, IL13RA2, IL1R1, IL33, IRAK3, KCNE4, KSR1, LACC1, LAMA4, LHX8, LRRC15, MAB21L1, MAP3K8, MFAP4, MFAP5, MMP3, MOXD1, MSC, MT1G, NPAS2, NPY4R, NR2F1, NR2F2, OGN, OLFM2, PAMR1, PAPPA, PAPPA2, PARM1, PBX1, PDE1A, PKNOX2, PLPPR4, PLTP, PODN, PRDM6, PRKG2, PTGS1, RDH10, ROR2, RUNX1T1, S1PR2, SALL1, SFRP1, SFRP2, SGCG, SH2D4A, SH3BGR, SLC6A15, SLIT3, SOBP, SOD3, ST6GALNAC5, SULF2, TBX20, TMEM154, TMTC1, TNXB, TPBG, TWIST2, VAT1L, ZNF521
Column: SCT3-9-1102-s003.docx-0-Gene
Caption: 105 genes that were downregulated in ntMSCs as compared to nbMSCs (Figure 4A, Tables **S3**)  Table S3. Upregulated genes (>2.0x‐fold) in ntMSCs as compared to subject‐matched nbMSCs as determined by microarray analysis  Click here for additional data file

Genes (10): ACTB, ANGPT1, CXCL12, FGF2, HGF, HIF1A, ROBO1, ROBO4, SLIT3, VEGFA
Column: SCT3-9-1102-s001.docx-0-Gene
Caption: 2−ΔΔCт method. The genes and primers used for this study are listed in Table **S1**  Table S1. qPCR primers used in this study  Click here for additional data file

Genes (98): ABHD2, ADAMTS1, AGTR1, ALX1, ARHGAP23, BDNF, C11orf87, CASP6, CBR3, CDYL2, CITED4, CMKLR1, COL8A1, CPPED1, CRIP2, CRYL1, DIP2C, DLX5, DOCK5, DYNC1I1, EMB, EMP2, EPB41L4B, EPGN, EPHA3, ESM1, FLI1, GALNT3, GALNT5, GCNT1, GJA1, GPRC5A, HAPLN1, HOXA5, HOXA6, HOXA7, HOXB6, HOXB7, HOXC4, HOXC8, HRCT1, IKZF2, INAFM2, INHBB, IRX3, KCNH1, KIAA1217, KIAA1671, KRTAP1-5, KRTAP2-3, LANCL3, LGALSL, LIMCH1, LRP5, MECOM, MET, MGAM, MKX, MOK, MPP7, NHS, NHSL2, NOTCH2, NRN1, NTN4, P3H2, PEAR1, PGM2L1, PHKA1, PITX2, PLK2, PPM1H, RAPH1, RIMS1, RUBCN, RUNX3, S1PR1, SATB2, SEMA3F, SERAC1, SHTN1, SIPA1L1, SIX2, SLC14A1, SOX9, SPRR2F, SRGN, STK17B, TBC1D2, THSD1, TM4SF1, TMC7, TOR4A, ZFHX4, ZNF185, ZNF43, ZNF430, ZNF699
Column: SCT3-9-1102-s004.docx-0-Gene
Caption: that were downregulated in ntMSCs as compared to nbMSCs (Figure 4A, Tables S3 and **S4**)  Table S4. Downregulated genes in ntMSCs as compared to subject‐matched nbMSCs determined by microarray analysis  Click here for additional data file

Paper: PMC7445019
